Paper: PMC10791888 (part 1 of 4)
Gene lists read by software from the paper's tables and supplementary files (Rummagene). Names were converted to human gene symbols, whatever the organism studied; row order is not kept.

Column: Table1.XLSX-Table_S1-Unnamed_7
Genes (521): AARSD1, AASDHPPT, ABCD1, ABCD4, ABCF3, ACADS, ACOX3, ACSS2, ACTBL2, ACTR1B, ADGRG2, ADGRG6, ADGRL2, ADPGK, ADPRS, AGAP3, AGPAT1, AHSG, AK1, AKR7A2, ALDH1L1, AMACR, ANAPC1, ANKRD11, ANP32B, ANXA13, ANXA7, ANXA8L1, AP1M2, AP2A2, APIP, ARFGAP2, ARFIP1, ARGLU1, ARHGEF28, ARK2N, ARL1, ARPC4, ARSA, ARSB, ARSD, ATG4B, ATIC, ATP6AP2, B4GALT4, BABAM2, BAD, BCL9L, BICRA, BLK, BLMH, BNIP3, BPNT2, BUD31, BYSL, C11orf98, C19orf33, C1RL, C5orf15, CALCOCO1, CASD1, CASP7, CBR1, CBX8, CCDC88A, CD99L2, CDC42EP3, CDCP1, CDH4, CDK5, CDK5RAP1, CDV3, CENPF, CEP55, CERS5, CFL2, CHCHD3, CHCHD6, CHD2, CHID1, CHLSN, CHMP4B, CIAO1, CLGN, CLN6, CLPTM1L, CMIP, CNOT3, CNPY3, CNTNAP1, COA3, COA6, COG1, COL5A1, COMMD10, COMT, COPS8, COQ8A, COX5A, COXFA4, CSTA, CTSA, CWC25, CWF19L2, CYB5A, CYB5B, CYBA, CYCS, DAD1, DBI, DBT, DCAF6, DCPH1, DCTN3, DDAH1, DDX19B, DERA, DFFA, DGKA, DHPS, DHX32, DIMT1, DLGAP4, DNAJB4, DNAJB6, DNAJC1, DNPH1, DTNB, DTYMK, E2F4, ECI2, EEF1E1, EFCAB14, EIF3D, EIF4G3, ELOVL1, ELP1, ELP4, EMC10, EMC3, EMC7, EMC8, EML2, EPB41L5, EPHX2, EPPK1, ERCC5, ERP44, EXOC5, FAM20B, FAM219B, FAR1, FARS2, FBXO38, FBXO7, FEN1, FGA, FHIP2B, FLRT3, FLVCR2, FMC1, FMNL2, FNDC3B, GABARAPL1, GALNS, GALNT4, GEMIN7, GLIPR1, GLMN, GLMP, GLRX, GNPDA1, GPALPP1, GPKOW, GRAMD1C, GSDMD, GTF2E1, GTF2E2, GTF2F2, GULP1, H2AC21, H2AC6, H2AX, H2BC18, H6PD, HABP4, HARS1, HAT1, HDHD5, HINT1, HIRA, HMGA1, HMGN4, HRNR, HSBP1, HSPA1L, ICE1, IDH3B, IDUA, IFNGR1, IGFBP4, IGHMBP2, ILKAP, INTS12, INTS3, IQGAP2, ISG20L2, ISOC1, ISOC2, ITGA11, ITIH1, ITPRIP, JAGN1, KCTD15, KDM2A, KIAA0319L, KIF13B, KIF22, KLC4, KLF13, KLHDC10, KLHL22, KLK11, KPNA3, KPNA6, KRT20, KRT38, KRT79, KRTCAP2, LAMP2, LAMTOR5, LGALSL, LHFPL2, LIMA1, LIMD1, LIPA, LMBR1, LOXL2, LPCAT4, MAN1B1, MAOA, MAP2K1, MAPK3, MAPRE3, MARCHF5, MAST1, MDC1, MDFIC, MECP2, MED12, METAP2, METTL2A, METTL3, MGRN1, MINPP1, MKLN1, MMAB, MOSPD1, MOSPD2, MPDZ, MPV17L2, MRC2, MRM3, MRPL13, MRPL15, MRPS12, MRPS18B, MSANTD2, MSH3, MSI2, MSL1, MT-ND5, MT1X, MT2A, MTERF4, MTFMT, MTSS2, MUC13, MVK, MYO10, MYO15A, NAA10, NAGA, NCK1, NDFIP2, NDUFA2, NDUFA9, NDUFAF2, NDUFB6, NDUFS7, NDUFV2, NECAP2, NEDD1, NEFH, NELFA, NEO1, NFIA, NFKBIB, NFU1, NIPA1, NIPSNAP1, NMI, NOTCH2, NPC2, NSD2, NSD3, NUBP2, NUCB1, NUCB2, NUP58, NUTF2, OAS3, OBSL1, OCRL, OFD1, OLA1, OPLAH, OSBPL9, OSMR, OSTM1, OTUB1, PACC1, PACSIN3, PARP12, PARP16, PBDC1, PBRM1, PDCD2L, PDCD4, PDCD5, PDK3, PFN1, PGK2, PGM3, PIGK, PIK3C3, PITPNB, PKN1, PLCB3, PLD1, PLEKHA5, PMM2, PNPO, POGK, POGLUT1, POLA1, POLR3A, POLR3B, PPFIBP2, PPP2CB, PPP2R5E, PPP5C, PPT1, PRAG1, PRDX4, PRKAR1B, PRPF38A, PSAP, PSEN1, PSMB3, PSMD7, PSMF1, PSPH, PTBP2, PTMA, PTPMT1, PTPN1, PTPRS, PWWP2A, RAB23, RAB35, RAB6A, RAB9A, RAD23A, RAP1A, RAP2A, RARS2, RASAL2, RBFOX3, RCOR1, RDH10, REEP3, RFFL, RFT1, RING1, RIOX2, RLF, RMC1, RMI2, RNF115, RNF214, RNPC3, RPL37A, RPLP1, RPS15, RPS19, RPUSD3, RRM2, RRP15, RSBN1, RTCA, RTF2, RUFY1, SBNO1, SCAF8, SCO1, SDHB, SEC24A, SEC24D, SERINC3, SERPINB12, SERPINB9, SETX, SF3B5, SIN3B, SLC15A4, SLC16A2, SLC1A4, SLC25A20, SLC25A44, SLC25A6, SLC2A3, SLC30A7, SLC35B1, SLC35F6, SLC38A7, SLC5A6, SLC7A7, SLIRP, SLX9, SMAD5, SMC5, SMPDL3B, SNX14, SORT1, SP3, SPAST, SPP1, SRBD1, SREK1IP1, SRP68, SRP9, SRSF8, STAM2, STARD7, STBD1, STK3, SUMF2, SYNRG, TAF4, TEX2, TGFB2, TGFBR1, THNSL1, TIGAR, TIMM13, TIMM17A, TIMM9, TLCD1, TMCC1, TMCO1, TMED8, TMEM201, TMEM248, TMEM259, TNFRSF10A, TNFRSF10B, TNFRSF1A, TNIP1, TNS2, TOLLIP, TPBG, TRIM5, TRIM65, TRIP10, TSEN54, TSKU, TSPAN4, TTC17, TUBG1, TWF2, TYSND1, UBE2I, UBIAD1, UBTF, UBXN7, UBXN8, UFM1, UHRF2, UNG, URI1, UTS2, VANGL1, VEZF1, VIL1, VPS72, VRK1, VRK3, VSIR, WDR11, WDR5, WDR55, WDR75, WIZ, YAP1, YES1, YIF1A, YIPF1, YKT6, ZC3HAV1L, ZCCHC17, ZDHHC20, ZEB1, ZMAT2, ZMYM4, ZNF217, ZNF579, ZNF618, ZNF687, ZNF800, ZW10

Column: Table1.XLSX-Table_S1-Unnamed_14
Genes (453): AAR2, AARSD1, ABCB10, ABHD5, ACADS, ACOX3, ACP2, ACTBL2, ACTG1, ACTN1, ACTR6, ACYP1, ADGRG6, ADGRL2, ADISSP, AFG2A, AGPAT1, AKAP10, AKR1A1, ALG6, AMIGO2, ANAPC7, ANP32B, AP1G1, APOA1, ARHGAP17, ARHGAP5, ARHGEF12, ARHGEF18, ARID2, ARNT, ARSD, ATG13, ATG4B, ATP13A3, ATP6V1G2, BABAM2, BAG4, BCAR3, BCL9L, BICD2, BICRA, BKGD, BLMH, BNIP3, BORCS6, BRD7, C18orf21, C5orf15, CACTIN, CALU, CAMSAP2, CASP7, CC2D1A, CCDC71, CCDC71L, CD14, CD47, CD68, CDC42BPB, CDC42SE2, CDH2, CDYL, CEACAM1, CEBPB, CELSR1, CHCHD4, CHCHD6, CHD2, CHD6, CHD8, CHMP4A, CLDN2, CNOT3, CNOT7, CNTNAP1, CNTNAP3, COG1, COL4A1, COMMD10, COPG2, COQ6, COQ8A, COXFA4, CPPED1, CSNK1A1, CSNK2A2, CSTA, CTSC, CTSS, CWF19L1, CYB5B, CYP2S1, DAD1, DCAF13, DCP1B, DCTN3, DERL1, DGKA, DHRS3, DHX30, DHX32, DIP2B, DLGAP4, DNAAF10, DNAJB4, DNPH1, DPP7, DRAP1, DTX3L, E2F4, EEF1A2, EFR3A, EHMT1, EIF2D, EIF3J, EIF5A, EMC9, EMSY, ENDOG, EPB41, EPS15, ERF, EVPL, EXOC5, EXT2, FA2H, FAM117B, FAM20B, FAM234A, FARP2, FBXO7, FHIP2B, FKBP11, FKBP2, FLVCR1, FNDC3A, FNDC3B, FRMD8, FUCA2, FZD6, GALNT4, GAN, GATAD1, GEMIN7, GLIPR1, GLRX3, GOLGA2, GPAA1, GPKOW, GPS1, GRAMD1C, GRB2, GRSF1, GSDMD, GTF2E1, GTF2E2, GTF2F2, GTF3C1, H2AC6, H2AX, HABP4, HBS1L, HCCS, HCFC2, HEATR6, HERC2, HERC4, HIKESHI, HLA-C, HLA-E, HMG20A, HSBP1, HSPBP1, HTT, IDUA, IGHMBP2, IGSF3, IL6ST, ILKAP, INTS12, INTS2, INTS3, ISCA1, ISCU, ISG20L2, ITGA11, ITPRIP, IVD, KDM5A, KIAA0319L, KIAA2013, KIF11, KIF18B, KIFC1, KLC4, KLF13, KLHDC4, KMT2D, KMT5B, KNOP1, KRT12, KRT79, L3MBTL3, LIMD1, LMBRD2, LMCD1, LMF2, LOXL2, LPAR1, LRP4, LYN, MAGOH, MAIP1, MAN1A2, MAN1B1, MAPK1, MARS2, MCRS1, MDC1, MED17, METTL15, METTL3, MFSD8, MGST1, MGST3, MIEN1, MINPP1, MKRN1, MLYCD, MMP24OS, MOSPD1, MPV17L2, MRPL11, MRPL13, MRPL14, MRPL15, MRPL43, MRPL46, MRPS6, MRTFA, MTFMT, MTSS2, MYH14, MYH3, MYO10, MYO15A, MYRF, NAA15, NAA30, NAA35, NAXD, NDFIP2, NDUFAF1, NDUFAF2, NDUFB6, NEFH, NENF, NLE1, NME1, NOA1, NR1H2, NSD3, NT5DC3, NUDT1, NUP42, NUP58, OBSL1, OCIAD1, OPLAH, OTUB2, P2RX4, PAK4, PBX1, PDCD2L, PEX10, PHF23, PHF8, PIK3C3, PIP4K2C, PIR, PLD1, PLPP6, PNPO, POLE3, POLR2G, POLR3A, POM121C, POTEE, PPEF1, PPFIA1, PPM1H, PPP2R5E, PRKAR1B, PRPF38A, PRPF38B, PSMC3, PSMD8, PSME2, PTCD1, PTPMT1, PTPRA, PUM2, QPCTL, RAB35, RABEP1, RABGGTB, RAP2B, RASA1, RASAL2, RAVER2, RBM6, REEP3, RERE, RHOA, RIDA, RING1, RIOX2, RNF25, RNF5, RP9, RPL32, RPS10, RPS4Y1, RPUSD3, RPUSD4, RRP7A, RTRAF, RTTN, S100P, SACK1G, SAP130, SARS1, SCAF8, SEC11A, SEC24D, SERPINB12, SH3BP4, SH3GLB1, SIPA1L2, SIRT2, SKP1, SLAIN2, SLC11A2, SLC20A2, SLC25A36, SLC2A13, SLC30A6, SLC30A7, SLC35B1, SLC44A1, SLC9A1, SLU7, SMARCC1, SMG8, SMPD4, SMPDL3B, SNIP1, SNX11, SP100, SPAG7, SPTA1, SPTBN2, SRP19, SS18, STBD1, STK38, SUDS3, SUMF2, SURF1, SYNJ2, TACC2, TAF10, TAF8, TCAF1, TDRKH, TECPR2, TECR, TEX2, TFB2M, TFPI2, TGFB1I1, THOC2, THUMPD1, TIAL1, TIGAR, TIMM29, TIMMDC1, TLCD1, TM7SF3, TMED8, TMEM126A, TMEM168, TMEM248, TMEM47, TMEM63A, TMSB4X, TNFRSF1A, TNIP1, TNRC6A, TNS1, TNS2, TOLLIP, TOMM34, TOR1B, TP53BP2, TP53I3, TPBG, TPM1, TPP1, TRIM3, TRIR, TSEN2, TSPAN4, TSSC4, TTF1, TUBA4A, TUBB4B, TWF2, UBASH3B, UBR2, UBXN8, UFM1, UHRF2, UPP1, URI1, USP24, USP34, USP47, UTS2, VAMP2, VANGL1, VAV2, VEZT, VIRMA, VMA12, VPS18, VPS51, VRK3, VTA1, WDHD1, WDR4, XIAP, YIF1A, YIPF5, YKT6, YTHDF1, ZCCHC3, ZFC3H1, ZMYND11, ZNF217, ZNF579, ZNF865

Column: Table1.XLSX-Table_S2-Unnamed_1
Genes (91): AAR2, AARS1, ACAD10, AGR2, APEH, ASNS, BOP1, CAND1, CARS1, CD44, CIAPIN1, CORO1C, CTNNA1, CTTN, CUL5, DARS1, DNM1L, EEF1D, EFTUD2, EPRS1, FBXO6, FDPS, GABARAPL2, GANAB, GARS1, GFPT1, GORASP2, GPHN, GSK3B, GTF2A1, HARS1, HARS2, HDAC6, HEXIM1, HSPA4L, HSPA8, HSPB1, HSPBP1, IARS1, KARS1, KHSRP, LARS1, MARS1, ME1, MEPCE, MTPN, NAE1, NARS1, NCBP1, NEDD8, NMD3, NPLOC4, NR2C2, NUP50, OFD1, OSBP, OTUB1, PDIA3, PPM1G, PRNP, PSMA3, PSMC3, PSME1, PSME2, QARS1, RARS1, RO60, SARS1, SEC23A, SERBP1, SNX1, STAU1, TARS1, TMPO, TNRC6B, TOM1, TTC1, UBA1, UBE2M, UFD1, UGDH, USP14, VAT1, VIRMA, WWOX, XPNPEP1, XPO7, YARS1, YBX1, YWHAZ, ZYX

Column: Table1.XLSX-Table_S3-Unnamed_3
Genes (37): AAR2, AARS1, AASDHPPT, ABCD1, ACD, ACOX3, ACTG1, ACTR1B, ADAR, ADGRG2, ADGRG6, AGR2, AKR7A2, AP1M2, APEH, ASNS, BAG4, CAND1, CD44, CDK5, CNOT3, GNG5, GTF2A1, HARS1, HDAC6, HSPBP1, MRC2, OFD1, OTUB1, PSMC3, PSMD14, SARS1, TIGAR, TOM1, UBE2V1, YWHAZ, ZNHIT6

Column: Table1.XLSX-Table_S3-Unnamed_4
Genes (52): A2M, AAR2, AARS1, AARSD1, AASDHPPT, ABCD1, ACAD10, ACD, ACOX3, ACTR10, ADGRG6, ADGRL2, AGO1, AGR2, AHSG, AMACR, ANP32B, AP1G1, AP2A2, ARID2, ASNS, CDK5, CDK5RAP1, CIAPIN1, CNOT7, COA6, COMMD10, CTNNA1, CTSA, CWF19L1, DGKA, FZD6, GARS1, GSK3B, GTF2E1, HDAC6, HLA-C, HSPBP1, NOL8, OTUB1, PRDX5, PSMA3, PSMC3, PSMD2, PSME2, RPL17, RPL23, SARS1, SCP2, SLIRP, TNIP1, TOM1

Column: Table1.XLSX-Table_S3-Unnamed_5
Genes (67): A2M, AARS1, AARSD1, AASDHPPT, ABCD1, ABCD4, ACADS, ACD, ACOX3, ACSS2, ACTG1, ACTR10, ACTR1B, ADGRL2, ADPRS, AGR2, ANAPC7, AP1G1, AP1M2, AP2A2, APEH, APOA1, ARAF, ARHGEF18, ATG13, BLMH, BNIP3, BUD31, CAND1, CDK5, CHMP4B, CLGN, CLN6, CNOT3, CNOT4, CNOT7, CNTNAP1, COA6, COPS8, COX5A, CTTN, DARS1, DNAJA2, DNAJC8, FBXO6, GARS1, GATAD1, GTF2E2, HARS1, HDAC6, HSPA8, HSPBP1, MAGOH, MAPK3, MTPN, NDUFV1, OTUB1, PFKM, PIGT, PSMC3, PSME2, PSME3, RAB6B, SARS1, SP100, STAU1, VIRMA

Column: Table1.XLSX-Table_S3-Unnamed_6
Genes (85): A2M, AAR2, AARS1, AARSD1, AASDHPPT, ABCD1, ABHD14B, ABHD5, ACAD10, ACADS, ACD, ACOT1, ACOX3, ACP2, ACTN1, ACTR10, ACTR1B, ADA, AGAP3, AGR2, AHSG, AIFM2, ALDH1L1, AMACR, ANAPC10, ANAPC7, APEH, APIP, APOA1, ARHGEF12, ARNT, ARSA, BAD, BICD2, BLMH, BNIP3, BOP1, CARS1, CBX8, CCNT1, CDK4, CDK5, CHD6, CHMP4A, CNOT3, CNOT7, CNTNAP1, COA3, COMMD10, COX5A, CTNNA1, CUL5, CYB5A, DCP1B, DDX20, DGKA, DNM1L, EIF4A3, EIF4G3, ERH, ERP44, FMNL2, GFPT1, GSK3B, GTF2F2, H2AC6, HARS1, HIKESHI, IRF2BPL, LAMTOR5, LRSAM1, METAP2, MPV17L2, MRPL14, MTCH1, NDUFAF2, OTUB1, PSMC3, PSME1, PSME2, SARS1, SLU7, TP53RK, TPBG, VIRMA

Column: Table1.XLSX-Table_S3-Unnamed_7
Genes (88): AAR2, AARSD1, AASDHPPT, ABCD1, ABCD4, ACAD10, ACADS, ACD, ACOX3, ACSS2, ACTBL2, ACTR10, ACTR6, ADA, ADAR, ADPGK, AGO1, AGR2, AHSG, AIFM2, ALG6, AMACR, AP1M1, APEH, APIP, ARFIP1, ARHGEF18, ARID2, ARNT, ARSA, ARSB, ASNS, ATG13, ATP6V0D1, BOP1, CAMSAP2, CBX8, CD14, CD44, CDK5, CDK9, CELF1, CHMP4A, CNOT7, COMT, CTSA, CTTN, CUL5, CYB5A, CYB5B, DCAF6, DCPH1, DDX6, DGKA, DNAJC1, EEF1A2, EEF1D, EIF4A3, EMSY, EPRS1, FBXO6, FEN1, GORASP2, GSK3B, GTF3C1, H2AX, HSBP1, IQGAP2, KRT20, MED12, MOSPD2, MRPL11, NUP42, OTUB1, PLCB3, PSMA3, PSMC3, PSMD11, PSME2, RPS4Y1, SARS1, SH3GLB1, SLC7A7, TENT4B, TPP1, UGDH, VIRMA, VMP1

Column: Table1.XLSX-Table_S3-Unnamed_8
Genes (91): AAR2, AARS1, ABCD1, ABHD14B, ABHD5, ACAD10, ACADS, ACOT1, ACOX3, ACSS2, ACTG1, ACTR10, ACTR1B, AGAP3, AGO1, AGR2, AIFM2, AK1, ALDH1L1, AMACR, AMIGO2, ANAPC1, ANP32B, AP1M1, APEH, ARFGAP2, ARHGEF18, ARNT, ARPC4, ARSA, ARSB, ATG7, ATIC, ATP6AP2, ATP6V1G2, BABAM2, BCAR3, CACTIN, CAND1, CD44, CELF1, CHMP4A, CHMP4B, CNOT4, CNOT7, COG1, CTSS, CUL5, CYB5B, CYBA, DARS1, DCAF13, DCP1B, DCPH1, DNAJC8, DNM1L, EEF1D, EHMT1, EIF2D, EIF4A3, EMG1, EML2, FBXO6, FZD5, GFPT1, GSK3B, GTF2A1, HABP4, HEXIM1, HSPA4L, HSPB1, INTS12, JAGN1, KHSRP, LGALSL, MRPL13, MTCH1, NARS1, NCBP1, NIT2, PACSIN3, PPP2CB, PRDX5, PSMC3, PSMD11, PSME2, RAB35, RPS4Y1, S100A10, SH3BP4, VIRMA

Column: Table1.XLSX-Table_S3-Unnamed_9
Genes (85): AARS1, AARSD1, ABCD4, ABHD5, ACAD10, ACADS, ACD, ACOX3, ACSS2, ACTG1, ACTN1, ACTR1B, ADA, ADAR, ADGRG6, ADPGK, AGR2, ALDH1B1, ALDH1L1, ANAPC1, ANAPC10, ANP32B, ANXA8L1, AP1G1, AP3B1, APOA1, ARSA, ASNS, ATG7, ATIC, ATP5PB, ATP6AP2, ATP6V0D1, BAD, BAG4, BLMH, CD44, CELSR1, CIRBP, CNOT3, CNOT4, COL4A1, COQ8A, COX5A, CSNK1A1, CTSA, CUL5, CWF19L1, CYBA, CYCS, DCAF6, DDX20, DPM1, ECI2, EEF1A2, EFTUD2, EIF3D, EIF3J, FBXO6, FBXO7, FEN1, FZD5, GLE1, GORASP2, GTF2E1, HSPA8, INTS2, KMT2D, KRT20, MAP4K4, MED12, METAP2, MGST1, MRPL14, MTMR3, NPLOC4, P2RX4, PDIA3, PIP4K2A, POLE3, PPEF1, PRKAR1B, PSMD2, PSME2, SARS1

Column: Table1.XLSX-Table_S3-Unnamed_10
Genes (89): AARS1, AARSD1, ACAD10, ACADS, ACOT1, ACOX3, ACSS2, ACTG1, ACTN1, ACTR6, ADAR, ADPGK, ADPRS, AGO1, AGPAT1, AIFM2, AKR1A1, AMACR, ANAPC10, ANXA8L1, AP1M2, APEH, ARCN1, ARSB, ARSD, ATG13, ATP6AP2, ATP6V0D1, BABAM2, BCL9L, CAND1, CBX8, CDC16, CDK4, CDK5, CEBPB, CERS5, CIAPIN1, CIRBP, CNOT3, COPG2, CSNK2A2, CTNNA1, CYB5A, CYBA, CYCS, DARS1, DCAF13, DCP1B, DDX54, DERL1, DGKA, DNM1L, DTX3L, EEF1D, EIF4G3, EIF5A, EMC10, EPHX2, EPPK1, EPRS1, FBXO7, GLIPR1, GLRX, GNPDA1, GPHN, GSK3B, GTF2E2, HSPA8, INTS3, KHSRP, KLHL22, LIMD1, MAPK1, MGRN1, MRPL15, MTCH1, NPLOC4, NUP50, PDIA3, PFKM, PPEF1, PPP2CB, PSAP, PSMC3, QARS1, SARS1, TECPR2, VIRMA

Column: Table1.XLSX-Table_S3-legenda
Genes (91): AARS1, ABHD5, ACAD10, ACADS, ACOX3, ACSS2, ACTN1, ADA, ADGRG6, ADK, ADPGK, AGAP3, AGPAT1, AIDA, AK1, AKR1A1, AMACR, ANAPC1, ANAPC7, ANP32B, AP1M2, AP2A2, APEH, APOA1, ARAF, ARHGAP17, ARSD, ASNS, BABAM2, BAD, BAG4, BNIP3, BUD31, CD44, CDIPT, CDK4, CDK5RAP1, CDK9, CEACAM1, CELF1, CHMP4A, CNOT4, CTSC, CTSS, CUL4A, CUL5, DBI, DCTN3, DERA, DNM1L, DNPH1, DTX3L, EFTUD2, EIF2D, EPB41L5, FA2H, FAM20B, FARP2, FBXO6, FBXO7, FIS1, FZD6, GAN, GLRX, GSK3B, GTF2F2, IDH3B, KARS1, MAN1B1, MAPK3, MARS1, METTL3, MPV17L2, MRPL43, MRPS26, NAE1, NUP42, P2RX4, PLCB3, PRNP, PSMA3, PSME2, RDH10, RPA2, RPUSD3, SH3BP4, UBE2M, UFD1, VIRMA, WWOX, ZYX

Column: Table1.XLSX-Table_S3-Unnamed_12
Genes (97): AAR2, AARS1, ACAD10, ACOX3, ACTG1, ADAR, ADPGK, ADPRS, AGO1, AGPAT1, AIFM2, AK1, AKR7A2, AMIGO2, ANAPC10, ANAPC7, ANP32B, ANXA7, AP1G1, AP1M1, AP2A2, APEH, APOA1, ARFGAP2, ARHGEF18, ARSA, ASNS, ATG13, ATG7, ATP6V0D1, BABAM2, BAG4, BCL9L, BLK, BNIP3, BOP1, BUD31, CALU, CARS1, CBX8, CCNT1, CERS5, CHID1, CHMP4B, CIAPIN1, CNN2, CNOT7, CPSF1, CTSA, CTTN, DARS1, DCAF13, DCTN3, DNAJC1, EFTUD2, EHMT1, EIF2D, EIF3J, ELOVL1, ELOVL5, EMSY, EPRS1, ERP44, FBXO7, FDPS, GABARAPL2, GANAB, GARS1, GFPT1, GPS1, HABP4, HMGA1, HSPA1L, HSPA4L, HSPA8, IDH3B, LMBRD2, LOXL2, MAPK3, MECP2, MED12, MEPCE, MRPL46, NCBP1, NEDD8, NOTCH2, NUP50, PPEF1, PSAP, PSMA3, RAB24, REEP3, RETSAT, SHANK2, TNRC6B, USP14, YWHAZ

Column: Table1.XLSX-Table_S3-Unnamed_13
Genes (89): AARS1, ACD, ACOT1, ACP2, ACTN1, ADA, ADK, AGAP3, AGO1, AGPAT1, AGR2, AHSG, AIFM2, AKR1A1, AKR7A2, ALDH1L1, AMACR, ANAPC1, ANAPC7, ANXA7, AP2A2, AP3B1, APEH, APOA1, ARAF, ARFIP1, ARID2, ARNT, ATG7, ATP6AP2, BABAM1, BAG4, BNIP3, BOP1, BUD31, CALU, CAND1, CBX8, CDC16, CDH2, CHMP4A, CIRBP, CLN6, COMMD10, CPSF1, CTSA, CWF19L1, CYBA, DCTN3, DERL1, DNM1L, EEF1D, EIF5A, EPRS1, EPS15, ERF, FAR1, GALNS, GAN, GARS1, GEMIN7, GFPT1, GSDMD, HBS1L, HSPB1, KARS1, KIF13B, LIMS1, LOXL2, LPAR1, MECP2, MED12, MIDEAS, MRPS6, NAE1, NCBP1, NCK1, NUP42, NUP58, OBSL1, PACSIN3, PRNP, PSME1, RHOC, RNPC3, SCCPDH, SLC9A1, SORT1, UTS2

Column: Table1.XLSX-Table_S3-Unnamed_14
Genes (85): AARSD1, ACTBL2, ACTR10, AGO1, AGPAT1, AGR2, AIFM2, AK1, ALDH1L1, ALG6, AMACR, ANAPC1, ANAPC10, ANAPC7, ANP32B, ANXA8L1, APEH, ARCN1, ARFGAP2, ARK2N, ARL1, ARNT, ARSA, ATG13, ATP5PB, ATP6AP2, B4GALT4, BABAM1, BICD2, BLMH, BOP1, CAND1, CBX8, CD44, CDC42EP3, CDK4, CEBPB, CNOT3, CNOT7, CWF19L1, DDAH1, DDX6, DERA, DNM1L, EIF2D, EPRS1, EPS15, EXOC5, FBXO6, FDPS, GFPT1, GLE1, GLIPR1, GORASP2, GPKOW, GSK3B, HABP4, HARS1, HDAC6, HERC2, HSPBP1, IGHMBP2, INTS1, KPNA3, ME1, MED12, MEPCE, MVK, MYO15A, NDUFA12, NDUFA2, NEDD8, NELFA, NOA1, NPLOC4, NUP50, POLR2G, PPEF1, PSMA3, PSME2, RDH10, SH3BP4, SOD1, UTS2, VAV2

Column: Table1.XLSX-Table_S3-Unnamed_15
Genes (89): ABHD5, ACD, ACOX3, ACTG1, ACTR1B, ADA, ADAR, AGO1, AGPAT1, AGR2, AK1, AKR7A2, ALDH1L1, AMACR, AP1G1, AP1M1, AP2A2, APEH, APIP, APOA1, ARFIP1, ARSA, ARSB, ASNS, ATG13, ATG4B, ATG7, ATP6AP2, ATP6V0D1, BABAM2, BAG4, BICD2, BLMH, BOP1, CAND1, CARS1, CCNT1, CDK9, CEBPB, CENPF, CHCHD6, CNOT7, COA3, COG1, COXFA4, CTSA, CWF19L2, DCTN3, DNAJB6, DTX3L, EIF5A, ERP44, EXOC5, GAN, GARS1, GLIPR1, GNPDA1, GOLGA2, GRB2, GRSF1, GSK3B, H2AC6, HERC4, HEXIM1, HSPA8, HSPB1, KHSRP, KPNA6, MAGOH, MECP2, MYO15A, NCBP1, NDUFA9, NIPSNAP1, NUP50, NUP58, OBSL1, OTUB1, PARP16, PRPF38B, PSMA7, PSMB3, RPL35A, RPUSD3, SARS1, SHANK2, SOD2, STUB1, TAF8

Column: Table1.XLSX-Table_S3-Unnamed_16
Genes (91): AAR2, ACTG1, ACTN1, AHSG, AIDA, AIFM2, AKR1A1, ALDH1L1, AMACR, ANAPC1, AP3B1, APEH, APIP, APOA1, ARID2, ARL1, ARNT, ARSA, ARSB, ATG13, ATG4B, ATG7, ATP5PB, ATP6V1G2, BCL9L, BICD2, BLMH, BOP1, BRD7, CAND1, CCDC88A, CCNT1, CD14, CD2AP, CD44, CDH2, CFL2, CHCHD6, CHD2, CNOT3, COG1, COMMD10, CPS1, DBI, DCP1B, DCTN3, DNAJA2, EEF1E1, EIF1AX, ENDOG, EPHX2, FBXO6, FIS1, FZD5, GABARAPL2, GALNS, GFPT1, GPS1, GRSF1, GSDMD, GTF2E1, GTF2F2, H2AX, HEXIM1, HLA-C, HSPA8, LAMP2, MAPK1, NAE1, NDUFA2, NDUFA9, NIPSNAP1, NMD3, NUP58, OFD1, OTUB1, PARP16, PDIA3, POLR2G, PPT1, PSMA3, PSMC3, PSMD11, PSME2, PTCD1, RHOA, RPUSD4, SCAF8, SLC9A1, TOM1, TYMP

Column: Table1.XLSX-Table_S3-Unnamed_17
Genes (89): ACD, ACOT1, ACTN1, ACTR6, ADA, AGR2, AIDA, AIFM2, AK1, ALG6, AMACR, ANP32B, AP1M1, APEH, APIP, APOA1, ARFGAP2, ARNT, ARSA, ARSB, ATG13, ATG7, ATP6AP2, ATP6V0D1, ATP6V1G2, BAD, BLMH, BNIP3, CAND1, CARS1, CD14, CD44, CDC16, CDC42SE2, CDK4, CEBPB, CHD2, CHMP4B, CIAPIN1, CLGN, COPG2, CORO1C, COXFA4, CWF19L1, CWF19L2, DAP3, DDX20, DHPS, EMC10, FBXO6, FBXO7, FZD5, GLIPR1, GOLGA2, GRB2, GSK3B, GTF2F2, HABP4, HDAC6, HLA-E, HRNR, HSPA8, HSPB1, JMJD6, KHSRP, LAMTOR5, LNPEP, MARS2, MDFIC, NDUFAF2, NEDD8, NPLOC4, NUP50, PDK3, POM121C, PPP2CB, PPT1, PRKAR1B, PSMA3, PSMC3, PSMD7, PSMD8, PTBP2, SAMD4B, SOD1, SUMF2, UBA5, UBXN8, UTS2

Column: Table1.XLSX-Table_S3-Unnamed_18
Genes (87): ACTR1B, ADGRG6, AGPAT1, AIFM2, AK1, ALDH1L1, AMACR, ANAPC7, ANXA8L1, APEH, APIP, ARAF, ARFIP1, ARHGAP17, ARSA, ARSB, ARSD, ASNS, ATG13, ATG4B, ATG7, ATP2A3, BABAM1, BAD, BAG4, BLMH, BNIP3, BOP1, CARS1, CBX8, CD47, CDK5, CHD6, CIAPIN1, CLGN, CNOT3, COG1, CSNK2A2, CTTN, CUL5, DCTN3, DDX54, DNAJC1, EIF1AX, EPPK1, GABARAPL2, GAN, GNPDA1, GPS1, H2AX, HBS1L, HEXIM1, HIKESHI, HSPA4L, HSPB1, IQGAP2, JAGN1, KHSRP, KIF11, KLHL22, MAP4K4, METTL3, MKRN1, MMAB, NDUFA9, NDUFB6, NUP50, OTUB1, PNPO, POLE3, PRKAR1B, PRNP, PSAP, PSMB3, PSMD8, PSME1, PSME2, PTPN1, PUM2, RARS1, RBFOX3, RPL17, SAMD4B, SLC25A1, SOD2, VAV2, VIRMA

Column: Table1.XLSX-Table_S3-Unnamed_19
Genes (84): AAR2, ABHD14B, ACD, ACOX3, ACTR1B, AKR1A1, AMIGO2, ANAPC1, ANP32B, AP2A2, APEH, ARHGEF18, ARK2N, ARL1, ARSA, ARSB, ARSD, ASNS, ATG4B, ATIC, ATP5PB, ATP6AP2, ATP6V1G2, BABAM2, BCL9L, BLMH, BNIP3, CAMSAP2, CBX8, CCDC88A, CD44, CD68, CDK9, CEACAM1, CHCHD6, CNOT3, COA3, COG1, COMMD10, COMT, CTBP1, CTSC, CUL5, DARS1, DDX6, EEF1E1, EIF1AX, FBXO7, GARS1, GOLGA2, GRB2, GSDMD, HCFC2, HEXIM1, HSBP1, HSD17B8, HSPA8, JAGN1, KARS1, KIF18B, KLHL22, LAMTOR5, LIMD1, LRSAM1, MIF, MLYCD, MPV17L2, MRPL13, NDUFAF2, NDUFS7, NUP205, PDIA3, PGAM1, PPT1, PRNP, PSEN1, PSMA3, PSMC3, PSME1, PSME2, PUM2, SERINC3, SIRT2, TYMP

Column: Table1.XLSX-Table_S3-Unnamed_20
Genes (80): AARS1, ACTR10, ALG6, ANAPC10, ANAPC7, ANP32B, APEH, APIP, ARID2, ARPC4, ASNS, ATG13, ATIC, ATP6AP2, B4GALT4, BCL9L, BLK, BLMH, BOP1, BPNT2, BRD7, CAND1, CARS1, CBX8, CCNT1, CD2AP, CDC16, CDH2, CDK5, CEACAM1, CHMP4A, CHMP4B, CNOT7, COA6, COMMD10, COPG2, COPS8, CORO1C, DAD1, DNAJC8, DNM1L, EEF1D, EIF3D, EIF4A3, FGA, GOLGA2, GSK3B, HLA-C, HRNR, HSPA4L, HSPA8, HSPB1, INTS12, KIFC1, LAMP2, LARS1, LNPEP, LRSAM1, MAP2K1, MOSPD2, MPV17L2, MRPS12, MRPS5, NDUFAF1, NDUFB6, NDUFV2, NSMCE3, PPFIA1, PRDX5, PSAP, PSMA3, PSMD7, PSMF1, RDH10, SEC23A, SKP1, SLC2A3, SNIP1, TMCO1, UBA5

Column: Table1.XLSX-Table_S3-Unnamed_21
Genes (80): AARS1, AASDHPPT, ACD, ADAR, ANAPC7, ANP32B, ANXA7, APIP, APOA1, ARK2N, ARSB, ATG13, ATG7, ATIC, ATP6AP2, BAD, BAG4, BICRA, BNIP3, BPNT2, BTAF1, CARS1, CD2AP, CD44, CD47, CDC16, CDK4, CDK9, CEACAM1, CELF1, CENPF, CHMP4A, CHMP4B, CNOT3, COPS8, CSNK2A2, CTNNA1, CUL5, CWF19L2, DCAF13, DCPH1, DNPH1, EEF1D, EIF4A3, EIF4G3, EPRS1, FAM91A1, GLMN, GPS1, HDAC6, HINT1, HLA-E, HSPA8, HSPB1, IARS1, INTS2, KARS1, KIF11, KLC4, LRP4, LRSAM1, MAPK3, MARS1, MOSPD2, MRPL11, MTCH1, MTERF4, NDUFS7, PSEN1, PSMA7, PSMD8, PSME1, SDHB, SLC1A4, SLC5A6, SNX1, TAF10, TDRKH, TMEM259, UBE2M

Column: Table1.XLSX-Table_S3-Unnamed_22
Genes (79): AARS1, ABHD14B, ACTR10, AGO1, AGR2, ANP32B, ANXA8L1, AP1G1, ARAF, ARID2, ARSA, ATP5PB, ATP6AP2, ATP6V1G2, B4GALT4, BABAM2, BICD2, BLK, BOP1, BUD31, CBR1, CD2AP, CD44, CDH2, CDK5, CEACAM1, CELSR1, CHCHD4, CHID1, CHMP4A, CNN2, CNOT3, CNOT7, CTSA, CTSC, CTTN, CYBA, DARS1, DCTN3, DERL1, EFTUD2, EIF1AX, ELOVL1, ELOVL5, ELP4, FBXO6, GDE1, GSK3B, HDAC6, HSPA8, INTS3, IQGAP2, KHSRP, KIF18B, LIMD1, MAN1A2, METTL3, MIB1, MKRN1, MRPL13, MTMR3, NCBP1, NDUFA2, NDUFV2, NIT2, NPLOC4, NUCB1, PSMD11, PSME1, PSME2, RDH10, SEC23A, TIMM13, TNFRSF10B, TNRC6A, UBIAD1, UBXN7, UFD1, VTA1

Column: Table1.XLSX-Table_S3-Unnamed_23
Genes (80): AAR2, AASDHPPT, ACAD10, ACTR10, AIDA, AIFM2, AP2A2, APEH, APOA1, ARNT, ARSA, ARSB, ATP6V0D1, B4GALT4, BABAM2, BAD, BPNT2, BRD7, BYSL, CACTIN, CARS1, CBX1, CCDC88A, CCNT1, CDK5, CEACAM1, CERS5, CHCHD4, CHMP4A, CHMP4B, CIAO1, CNN2, CNOT7, COG1, CSNK1A1, CUL5, CYBA, CYCS, DDX54, DDX6, DERL1, DNM1L, DTX3L, ELP4, EMG1, EPRS1, FAR1, FDPS, GLE1, GSK3B, H2AX, HERC2, HSPB1, HTT, ISG20L2, JAGN1, KIFC1, LARS1, LIMD1, MAPK1, MPV17L2, MRPL14, NAA30, NAF1, NPC2, NUP50, NUP58, PDIA3, PGAM1, PSMD14, PSMF1, RNF25, SDHB, SLC1A4, TIMM9, TNRC6B, UBA1, UBXN8, WDR5, XPO7

Column: Table1.XLSX-Table_S3-Unnamed_24
Genes (76): ABHD14B, ACD, ACOT1, ACTR1B, AIFM2, AK1, APEH, APIP, ARCN1, ARHGAP17, ARID2, ASNS, ATG13, ATG4B, ATG7, BABAM1, BAG4, BCL9L, BLMH, CACTIN, CAND1, CBR1, CBX8, CCNT1, CD2AP, CD44, CDK4, CDK9, CEBPB, CHD6, CHMP4A, CHMP4B, CIAO1, CIRBP, COG1, CSNK1A1, CSNK2A2, CTNNB1, DAD1, DARS1, DDAH1, DERA, E2F4, EEF1A2, EEF1D, FARS2, FAU, FBXO6, GANAB, HDAC6, HERC4, HSPA8, IL6ST, KARS1, KIF18B, KLC4, MAGOH, MARS1, MRPL13, MRPL15, NAA35, NUP42, NUTF2, PACSIN3, PDIA3, PGRMC1, PLD1, PSMA7, PSMD2, SEC23A, SLC25A6, TIMM13, UBE2M, UBR2, UFD1, YBX1

Column: Table1.XLSX-Table_S3-Unnamed_25
Genes (82): ACAD10, ACOT1, ADA, ADAR, ADK, APIP, ARHGEF18, ARNT, ATG13, ATG7, ATIC, ATP6AP2, BAG4, BCL9L, BICRA, BNIP3, BOP1, CAND1, CCDC88A, CCNL2, CD44, CDIPT, CDK5, CDK9, CEACAM1, CELF1, CELSR1, CHMP4A, CHMP4B, CIRBP, CLN6, CNOT3, CNTNAP1, COMT, COPG2, CSNK2A2, CTBP1, CTNNB1, CTSA, CTSC, DARS1, DNAJB6, DNAJC1, DNM1L, EFTUD2, EIF3J, EMSY, ERBIN, FDPS, GABARAPL2, GARS1, GEMIN4, GLE1, HABP4, HEXIM1, HMG20A, HRNR, KARS1, KHSRP, LAMP2, MAN1A2, MAPK1, ME1, MFSD8, MRPL43, MTPN, NUP205, NUP50, PDCD5, PGAM1, PRDX4, PRDX5, PSMA3, PSMD14, PSME3, RAB35, SEC24D, TAF4, TIMM9, UFD1, UFM1, YWHAZ

Column: Table1.XLSX-Table_S3-Unnamed_26
Genes (73): A2M, AAR2, ACOX3, AGO1, AGPAT1, AIFM2, ARID2, ATG13, ATG4B, ATP2A3, ATP6AP2, ATP6V0D1, BCL9L, BICD2, BOP1, BPNT2, CARS1, CBX8, CCNT1, CD44, CEACAM1, CELF1, CERS5, CHMP4A, CIAPIN1, CIRBP, CNOT3, CNOT4, CNOT7, COG1, COX5A, CPPED1, CTSC, CTSS, CYBA, DCAF13, DCAF6, DCPH1, DCTN3, E2F4, EIF3D, EIF5A, ENDOG, EPRS1, GANAB, GARS1, GFPT1, GLE1, HABP4, HMGA1, IFNGR1, KARS1, KIAA0319L, MAGOH, MCRS1, METTL3, MOSPD2, MRPL11, MRPL46, NAA30, NCBP1, NUP50, NUP58, PHF23, PKN1, PSAP, PSMD11, PSMD2, PSME1, RABEP1, RPA2, SKP1, USP14
